Gene lists read by software from the paper's tables and supplementary files (Rummagene). Names were converted to human gene symbols, whatever the organism studied; row order is not kept.

Genes (19): FAU, HTR1E, PSMD1, RPS13, RPS15, RPS16, RPS17, RPS18, RPS19, RPS20, RPS21, RPS23, RPS24, RPS25, RPS26, RPS27, RPS28, RPS29, RPS5
Column: main.nxml--Sample_no
Caption: as the gold standard. The results of the RealStar® MERS-CoV assay in Table 2, **Table 3**  Comparative performance of MERS-CoV assays on positive clinical specimensUpES1S2S3S4S5S6S7S8S9S10S11S12S13S14S15S16S17S18S19S20S21S22S23S24S25S26S27S28S29S30S31S32S33S34Internal control (CT)

Paper: PMC7132760
